Paper: PMC6429278
Source: Rummagene, which extracts columns of genes from supplementary tables. Genes are given as human symbols even where the study used another organism, and not in the table's order.

Column: ijms-20-01212.nxml--Gene_Name
Caption: RPII served as housekeeping gene [53,54]. All primers were synthesized by Thermo Fisher Scientific (**Table 2**)  The primers used for PCRGAPDHTHADRA1AADRA1BADRA1DADRA2AADRA2BADRA2CADRB1ADRB2ADRB3IL1R1POLR2ACOL1A1COL2A1COL10A1COMPSOX9ACANADAMTS 4ADAMTS 5MMP13
Genes (20): ACAN, ADRA1A, ADRA1B, ADRA1D, ADRA2A, ADRA2B, ADRA2C, ADRB1, ADRB2, ADRB3, COL10A1, COL1A1, COL2A1, COMP, GAPDH, IL1R1, MMP13, POLR2A, SOX9, TH
